Gene lists read by software from the paper's tables and supplementary files (Rummagene). Names were converted to human gene symbols, whatever the organism studied; row order is not kept.

Genes (9): APOA1, APOA2, APOC2, APOE, GAPDH, NUDT5, PYCR1, SCARB1, SP1
Column: CTM2-16-e70840-s010.xlsx-Sheet1-Supplementary_table1_The_primer_sequence_used_in_RT-qPCR

Genes (51): ABCA1, ABCB11, ABCG5, ABCG8, ANGPTL3, ANGPTL4, ANGPTL8, APOA1, APOA2, APOA4, APOB, APOC1, APOC2, APOC3, APOE, APOH, CD36, CETP, CIDEB, CYP27A1, CYP7A1, LCAT, LDLR, LDLRAP1, LIPA, LIPC, LIPG, LPA, LPL, LRP1, LRP2, LRPAP1, MYLIP, NCEH1, NPC1, NPC2, OSBPL5, PCSK9, PLTP, SCARB1, SOAT1, SOAT2, SORT1, STAR, STARD3, TSPO, VAPA, VAPB, VDAC1, VDAC2, VDAC3
Column: CTM2-16-e70840-s013.xlsx-Sheet1-Unnamed_1

Paper: PMC13588273
